Gene lists read by software from the paper's tables and supplementary files (Rummagene). Names were converted to human gene symbols, whatever the organism studied; row order is not kept.

Genes (1484): A4GALT, AACS, AATF, ABCG4, ABHD12B, ABLIM1, ABR, ABT1, ACE, ACHE, ACOT11, ACOXL, ACTN1, ACVRL1, ADAM11, ADAM23, ADAM9, ADAMTS7, ADCY4, ADCY5, ADCYAP1, ADGRA2, ADGRB1, ADGRB2, ADGRV1, ADM, ADRA2A, ADRB1, AFAP1, AFAP1L1, AFF2, AGAP3, AGRN, AHCY, AHRR, AJUBA, AKT3, ALDH1A2, ALKAL2, ALX3, ALX4, AMN, AMZ1, ANK1, ANKRD11, ANKRD29, ANKRD30BL, ANKRD50, ANKRD62, ANPEP, AOPEP, AP3M2, APC2, APLP1, AQP5, ARAP3, ARFGEF3, ARHGAP20, ARHGAP23, ARHGAP29, ARHGAP39, ARHGAP8, ARHGEF1, ARHGEF11, ARHGEF12, ARHGEF17, ARHGEF25, ARHGEF26, ARHGEF3, ARHGEF40, ARHGEF7, ARID3A, ARID3C, ARID4A, ARX, ASAP1, ASAP2, ASIC4, ASPNAT, ATF3, ATOH8, ATP10A, ATP12A, ATP1A3, ATP1B2, ATP5MC2, ATP6V1C2, ATP7B, ATP8B1, AUTS2, AVP, AXIN2, B3GNT3, B3GNT4, B3GNT5, B3GNT9, B4GALNT1, B4GALNT2, B4GALNT3, B4GALNT4, BABAM1, BAHCC1, BAHD1, BAIAP3, BAMBI, BARHL1, BARHL2, BARX1, BBC3, BCAN, BCAR1, BCL11B, BCL2L11, BEAN1, BEGAIN, BEND7, BHLHA9, BHLHE22, BHLHE23, BHLHE41, BICDL2, BIN1, BMAL1, BMI1, BMP6, BMPR1A, BMS1, BNC1, BRSK2, BSX, BTF3, BTN3A2, BTNL9, BTRC, BUB3, C11orf96, C19orf25, C19orf81, C1QL1, C1QL4, C1QTNF1, C1QTNF12, C1QTNF4, C1QTNF9B, C1orf216, C1orf53, C20orf204, C2CD4A, C3orf52, C3orf70, C3orf80, C9orf50, CA4, CABLES1, CABP1, CACNA1C, CACNA1D, CACNA1G, CACNA1I, CACNB4, CACNG7, CADM1, CADM2, CADM3, CALCA, CALCOCO1, CALY, CAMK2N1, CAMK2N2, CAMSAP3, CASKIN1, CASZ1, CATSPERZ, CAV1, CAV2, CAVIN1, CBARP, CBS, CBX2, CBX4, CBX8, CCDC184, CCDC85A, CCKBR, CCM2L, CCNA1, CCND1, CCNI2, CCNO, CCNP, CD70, CD8A, CD9, CDC14B, CDC20B, CDC42EP1, CDC42EP5, CDH1, CDH22, CDH23, CDH3, CDHR5, CDK5R2, CDKN1C, CDKN2A, CDKN2B, CDKN2C, CDO1, CDR2L, CDS1, CDX2, CEACAM21, CECR2, CELF2, CELF3, CELF4, CELSR1, CELSR3, CEMIP, CENPC, CENPV, CEP170B, CEP44, CERCAM, CERKL, CERS1, CES3, CFAP90, CGB7, CGNL1, CGREF1, CH25H, CHD5, CHDH, CHL1, CHN1, CHRD, CHRM1, CHRM4, CHRNB1, CHRND, CIITA, CITED1, CKB, CLDN11, CLDN7, CLIC6, CMTM2, CNMD, CNOT1, CNPY1, CNRIP1, CNTFR, COL11A2, COL12A1, COL15A1, COL18A1, COL1A1, COL25A1, COL26A1, COL27A1, COL2A1, COL6A1, COL9A3, COMP, CORO2B, COX6B2, COXFA4L2, CPEB1, CPLANE2, CPLX1, CPNE5, CPNE9, CPT1C, CPXM2, CRABP2, CRACR2B, CRAMP1, CRCT1, CREB3L1, CREB5, CREG2, CRHR1, CRIP2, CRLF1, CRYBA2, CRYBG2, CSPG5, CST6, CTBP2, CTDSP2, CUX2, CWH43, CXADR, CXXC5, CYGB, CYP1A1, CYP26A1, CYP26B1, CYP27B1, CYP27C1, CYS1, CYTH4, DAB2IP, DBN1, DBX1, DCAF12, DCAKD, DCHS1, DDAH1, DDN, DDX25, DENND2A, DGKH, DGKI, DGKZ, DHH, DIPK1B, DLC1, DLG3, DLGAP2, DLGAP3, DLK2, DLL1, DLL4, DLX1, DLX2, DLX3, DLX4, DLX5, DLX6, DMBX1, DMRT2, DMRT3, DMRTA1, DMRTA2, DMTN, DNAAF3, DNAH2, DNAJC22, DNASE1L2, DNER, DOC2A, DOCK9, DOK1, DOLPP1, DORIP1, DPF1, DPF3, DPP10, DPYSL2, DPYSL3, DPYSL4, DPYSL5, DRAXIN, DRC5, DRD4, DRGX, DSCAML1, DSP, DTX3, DUOX2, DUOXA2, DUSP15, DUSP4, DUSP8, E2F6, E2F8, EBF3, EBF4, EDN2, EFCC1, EFHD1, EFNA1, EFNA2, EFNA3, EFNA5, EFNB1, EFNB2, EFNB3, EGFL7, EGR2, EGR3, EGR4, ELAVL3, ELFN1, ELFN2, ELMOD1, ELOVL3, ELOVL4, EMID1, EML6, EMP2, EMX1, EMX2, EN1, EN2, ENPP7, ENTPD2, EOMES, EPAS1, EPB41L1, EPB41L4B, EPHA2, EPHA7, EPHB3, EPHB4, EPHX3, EPOP, EPS8L1, ERBB2, ERRFI1, ESM1, ESRP2, ETV4, EVI5L, EVX1, EVX2, EXOC3L4, EYA1, F2R, FADS6, FAM107A, FAM110A, FAM131B, FAM169A, FAM181B, FAM184A, FARP1, FAT4, FBLIM1, FBLN7, FBXL16, FERMT2, FEV, FEZ1, FGF11, FGF17, FGF2, FGF8, FGF9, FGFR1, FGFR3, FGFRL1, FHDC1, FHL2, FHOD3, FIBCD1, FIGLA, FIGNL2, FJX1, FLI1, FLT1, FMNL2, FN1, FNBP1L, FNDC1, FNDC4, FNDC5, FNIP2, FOS, FOXA3, FOXB1, FOXB2, FOXC1, FOXC2, FOXD2, FOXD3, FOXE1, FOXF2, FOXH1, FOXI3, FOXJ2, FOXL2, FOXL2NB, FOXN4, FOXP2, FOXP4, FOXQ1, FRAS1, FRMD4A, FRMD5, FSCN1, FSCN2, FST, FSTL3, FSTL4, FUT1, FXYD6-FXYD2, FZD1, FZD2, FZD7, GAD1, GAD2, GAL3ST4, GALR2, GAREM2, GARIN1B, GAS2L1, GATA2, GATA3, GATA4, GATA5, GBX1, GCAT, GCGR, GCM2, GDF6, GDF7, GFI1, GFPT2, GFRA2, GFY, GGN, GGTA1, GIPC2, GIPR, GJA3, GJB2, GJC1, GLB1L2, GLB1L3, GLDC, GLIS1, GLIS2, GLIS3, GMPPA, GNAL, GNAO1, GNAQ, GNAS, GNG12, GNG13, GNG4, GOT1, GPR101, GPR137B, GPR153, GPR176, GPR4, GPRC5B, GPRC5C, GPRIN1, GRAMD2A, GRB7, GREM1, GRHL3, GRID1, GRIN2C, GRIN2D, GRIN3B, GRM4, GRM8, GRTP1, GRWD1, GSC, GSC2, GSDME, GSE1, GSK3B, GSX1, GSX2, GXYLT2, H1-0, HAND1, HAND2, HAP1, HAPLN1, HAPLN2, HAS3, HBM, HBZ, HCN2, HES1, HES2, HES3, HES4, HES5, HES6, HES7, HEY1, HEY2, HFM1, HIC1, HIPK3, HLA-E, HLF, HLX, HMGA2, HMX2, HMX3, HNF1B, HNRNPLL, HOMER1, HOXA1, HOXA10, HOXA11, HOXA13, HOXA2, HOXA6, HOXA7, HOXA9, HOXB13, HOXB3, HOXB4, HOXB5, HOXB6, HOXB7, HOXB8, HOXB9, HOXC10, HOXC11, HOXC12, HOXC13, HOXC4, HOXC5, HOXC6, HOXC8, HOXC9, HOXD10, HOXD11, HOXD12, HOXD13, HOXD3, HOXD8, HOXD9, HPCA, HR, HS3ST3B1, HS3ST6, HSD11B2, HSF4, HSPA12A, HSPA4L, HSPB6, HTR2C, HTRA1, HUNK, ICAM5, ICOSLG, ID2, IFITM10, IFT140, IGDCC3, IGDCC4, IGF1R, IGF2, IGF2BP1, IGF2BP2, IGF2BP3, IHH, IL11, IL12RB2, IL17RC, IL17RD, IL20RA, INA, INHBB, INSIG1, INSIG2, INSM1, INSM2, IQSEC2, IQUB, IRX4, IRX5, ISL2, ISLR2, ITGA1, ITGA5, ITGA9, ITGB5, ITIH5, ITPKA, ITSN1, JAG2, JARID2, JPH4, KALRN, KANK1, KANK2, KAZALD1, KCNA1, KCNA2, KCNA7, KCNB1, KCNC3, KCNC4, KCNG2, KCNG3, KCNH2, KCNH3, KCNJ4, KCNJ5, KCNK12, KCNK17, KCNK4, KCNMA1, KCNN1, KCP, KCTD1, KIAA1614, KIF26A, KIF26B, KIF5C, KIRREL1, KIRREL2, KISS1R, KIT, KIZ, KL, KLF14, KLF15, KLF4, KLF5, KLHL29, KPNB1, KREMEN1, KREMEN2, KRT19, L3MBTL1, LAG3, LAMA3, LAMA5, LAMP3, LAMP5, LAYN, LBX1, LBX2, LCNL1, LGI3, LHFPL4, LHFPL7, LHX1, LHX2, LHX3, LHX4, LHX5, LHX6, LHX9, LIMS2, LIN28A, LIN28B, LINGO1, LKAAEAR1, LMF1, LMNA, LMNTD2, LMO1, LMO2, LMTK3, LMX1A, LMX1B, LONRF3, LOXL1, LOXL2, LOXL3, LRP2, LRP4, LRRC32, LRRC73, LTBP1, LTBP2, LTBP4, LTK, LVRN, LZTS3, MAD2L2, MADCAM1, MAF, MAFA, MAFB, MAK, MAML3, MAP3K9, MAP6, MAP7, MAPK11, MAPK4, MARVELD3, MAST1, MAST4, MB21D2, MBL2, MCAM, MCC, MCF2L2, MCIDAS, MCOLN2, MCOLN3, MCTP1, MDFI, MDGA1, MDK, MECOM, MED12L, MEGF11, MEGF8, MEIOC, MEIS1, MEIS2, MEIS3, MELTF, MERTK, MEST, METRNL, MEX3A, MEX3D, MFAP3L, MGARP, MGAT3, MGAT5B, MKX, MLF2, MLNR, MLXIPL, MMP15, MMP23B, MMP24, MMP25, MMP9, MNX1, MOXD1, MPP2, MPP3, MPV17L2, MRM1, MSI1, MSRB3, MSX1, MT1M, MTA3, MTCL1, MTCL3, MTUS1, MUC12, MXRA8, MYBL1, MYCL, MYH10, MYOZ3, NAGS, NAT16, NAV2, NBL1, NCAM1, NCKAP1, NCR2, NCR3LG1, NDRG4, NECTIN2, NECTIN3, NEFH, NES, NEURL1, NEUROD2, NEUROG1, NEUROG2, NFAM1, NFATC1, NFATC2, NFATC4, NFIA, NFIB, NFIL3, NFIX, NGEF, NGFR, NHLH2, NHSL3, NICOL1, NID1, NKAIN2, NKPD1, NKX1-2, NKX2-2, NKX2-3, NKX2-4, NKX2-5, NKX2-6, NKX3-2, NKX6-1, NKX6-2, NLRP6, NMNAT2, NOG, NOL4L, NOTCH3, NOTO, NOTUM, NOXO1, NPAS1, NPDC1, NPFFR1, NPPC, NPR1, NPTX1, NPW, NR2E1, NR2F1, NR2F2, NR3C2, NR4A2, NR4A3, NR5A1, NR5A2, NR6A1, NRARP, NRCAM, NRG2, NRIP3, NRN1, NRP2, NRXN2, NT5C2, NTN1, NTN3, NTN4, NTNG1, NTNG2, NTRK1, NUAK1, NUDT14, NUP210, NXN, NXPH3, NXPH4, OBSL1, OCA2, OLFM2, OLIG2, OLIG3, ONECUT1, ONECUT2, ONECUT3, OPLAH, OR1F1, OSBPL6, OSR1, OSR2, OSTM1, OTOP2, OTOP3, OTP, OTUB1, OTUD7B, OTX1, OTX2, OVOL1, OVOL2, P3H3, P4HB, PACSIN3, PALLD, PALM, PANX2, PAPLN, PAPSS2, PAQR4, PARP8, PAX2, PAX3, PAX5, PAX6, PAX8, PCBP3, PCDH1, PCDH17, PCDH8, PCGF2, PCP4L1, PDE3B, PDE4A, PDE4C, PDE4DIP, PDE5A, PDE9A, PDGFB, PDGFRA, PDX1, PDZD4, PDZRN4, PEAR1, PEBP4, PERP, PFN3, PGBD5, PGP, PHACTR2, PHF21B, PHLDA1, PHLDA2, PHLDB1, PHOX2A, PHPT1, PIANP, PIK3R3, PIP4P1, PITPNM3, PITX1, PITX2, PITX3, PKDCC, PKNOX2, PKP3, PLAAT3, PLAG1, PLCD1, PLCL1, PLEKHG3, PLEKHG5, PLEKHG6, PLEKHH2, PLEKHH3, PLLP, PLOD2, PLXDC1, PLXNA1, PLXND1, PNMA2, PNMT, PNPLA3, PODXL, POGLUT2, POMC, POTEA, POU3F1, POU3F2, POU3F3, POU4F1, PPARGC1A, PPFIA3, PPIAL4F, PPIC, PPM1E, PPP1R13L, PPP1R1A, PPP1R1B, PPP2R2C, PPP2R5C, PPP4R4, PRAC1, PRAC2, PRDM1, PRDM12, PRDM13, PRDM14, PRDM6, PRKCG, PROKR1, PROM1, PROX1, PRPH, PRR15, PRR18, PRR36, PRR5L, PRRT1, PRRT2, PRRX2, PRSS12, PRSS56, PRTG, PSD, PSD2, PSMB3, PTCH1, PTGDR, PTGER1, PTGER3, PTGR1, PTGS1, PTH1R, PTH2, PTK2, PTK7, PTMS, PTPN21, PTPRE, PTPRF, PTPRS, PTPRU, PURG, PXDC1, PYDC1, PYGL, PYGO1, PYY, RAB3IL1, RAC3, RAET1G, RAET1L, RAI1, RAI14, RAP1GAP, RAP1GAP2, RAPH1, RASD1, RASL10A, RAX, RBFOX2, RBM20, RBMS1, RBPMS, RBPMS2, RCOR2, RFX2, RFX8, RGCC, RGL3, RGMA, RGMB, RGS20, RGS9BP, RHBDF1, RHBDL3, RIMS1, RIMS2, RIPK4, RIPPLY2, RNF121, RNF150, RNF152, RNF157, RNF175, RNF182, RNF19B, RNF207, RNF220, RNF225, RNF26, RNF39, ROBO3, ROCK1, RORA, RPP21, RPP25, RPRML, RRAD, RRP15, RSPH6A, RSPO1, RSPO3, RTBDN, RTKN, RTN4RL1, RTN4RL2, RUNX2, S1PR5, SACK1F, SAMD11, SAMD14, SATB2, SCAPER, SCARF2, SCMH1, SCN4B, SCN8A, SCRT1, SCUBE1, SCUBE2, SCUBE3, SDC1, SDC2, SDC3, SDK1, SEC14L2, SEC31B, SELENOV, SEMA3B, SEMA4C, SEMA5B, SEMA6A, SEMA6B, SERINC2, SERPINE2, SERTAD4, SETBP1, SEZ6, SFMBT2, SFRP2, SGCE, SH3BP4, SH3PXD2A, SH3PXD2B, SHANK1, SHANK2, SHANK3, SHB, SHE, SHH, SHISA3, SHISA4, SHISA7, SHISA8, SHMT2, SHOX2, SHROOM1, SIM1, SIX1, SIX2, SIX3, SIX4, SIX5, SIX6, SKA2, SKIDA1, SKOR1, SLC10A4, SLC12A5, SLC12A8, SLC16A11, SLC16A2, SLC16A8, SLC17A7, SLC22A23, SLC22A31, SLC25A1, SLC25A4, SLC26A1, SLC30A3, SLC32A1, SLC35D3, SLC35F1, SLC35G2, SLC38A1, SLC38A3, SLC4A11, SLC4A4, SLC52A3, SLC5A5, SLC6A3, SLC6A4, SLC7A10, SLC9A3, SLFN12L, SLITRK5, SMAD1, SMAD6, SMAD7, SMARCD3, SMC4, SMO, SMUG1, SNCB, SNX10, SOBP, SOCS2, SOCS3, SORBS3, SORT1, SOWAHA, SOWAHC, SOX13, SOX17, SOX18, SOX2, SOX21, SOX6, SOX7, SOX8, SP5, SP6, SP8, SP9, SPAG6, SPATS2L, SPHK1, SPIRE1, SPON1, SPON2, SPRY1, SPRY4, SPTBN2, SPTBN4, SPTSSB, SRCIN1, SRRM3, SSBP4, SSTR2, ST8SIA1, ST8SIA6, STAC2, STAP2, STK3, STMN2, STMN3, STON2, STUM, STX1A, STXBP1, SULF2, SUPT7L, SYDE2, SYNGR3, SYNM, SYPL2, SYT12, SYT15, SYT2, SYT5, SYT6, SYT7, TACC1, TAFA2, TAL1, TANC1, TBC1D10B, TBC1D30, TBCA, TBR1, TBX1, TBX15, TBX2, TBX20, TBX4, TBXT, TCEA3, TCF21, TCF24, TCF7L2, TDRD10, TDRKH, TEAD2, TENM4, TET1, TFAP2A, TFPI, TFPI2, TGFA, TGFBR3, TGFBR3L, THRB, TIFAB, TIPE3, TJP2, TLCD2, TLCD3B, TLCD5, TLE2, TLR3, TLX1, TLX2, TLX3, TMEFF1, TMEFF2, TMEM121, TMEM130, TMEM132A, TMEM145, TMEM151B, TMEM158, TMEM163, TMEM174, TMEM181, TMEM200B, TMEM200C, TMEM242, TMEM33, TMEM54, TMEM59L, TMEM74B, TMEM98, TMOD1, TNFRSF11A, TNFRSF19, TNFRSF21, TNRC18, TOX, TOX2, TP73, TPBGL, TPM1, TPPP3, TPRA1, TRABD2B, TRIM17, TRIM31, TRIM36, TRIM9, TRNP1, TRPC1, TRPV2, TSHZ3, TSPAN4, TSPAN9, TSPEAR, TTBK1, TTLL7, TTLL9, TTYH1, TUB, TUBB2B, TUBB3, TUBB4A, TULP2, TWIST1, TYRO3, UBALD2, UBD, UBE2I, UBTD1, UCK1, UCN, UCP1, ULBP1, ULBP2, UNC13A, UNCX, URAD, URI1, USH1G, USP6, UTF1, UTS2R, VANGL2, VAX1, VAX2, VENTX, VGF, VMO1, VPS37D, VRK1, VSIG10L, VSX2, VWA1, VWA5B2, WBP1, WDR86, WIPF3, WNK2, WNK4, WNT1, WNT10A, WNT10B, WNT11, WNT2B, WNT3, WNT5B, WNT6, WNT7B, WNT9A, WNT9B, WRAP73, WRN, WWC2, YAP1, YBX2, YES1, YPEL4, ZAR1, ZBED4, ZBTB10, ZBTB46, ZBTB7C, ZBTB8A, ZC3H12C, ZCCHC12, ZCCHC2, ZFP64, ZFPM1, ZFTA, ZFYVE28, ZFYVE9, ZIC1, ZIC2, ZIC5, ZMIZ1, ZNF184, ZNF365, ZNF385C, ZNF423, ZNF462, ZNF469, ZNF521, ZNF703, ZNF704, ZNF77, ZNF782, ZNF92, ZNRF1, ZSWIM5, ZXDA, ZYG11A
Column: oncotarget-07-81715-s002.xlsx-Sheet1-Supplemental_Table_S1
Caption: in abl cell with a median of 4,672 per cell line (Table 1 and **Supplementary Table S1**)

Genes (1787): AACS, AAK1, ABCA1, ABCB1, ABCB9, ABCC11, ABCG2, ABHD16B, ACHE, ACOXL, ACP7, ACSM6, ACTA1, ACTR2, ACVR1C, ACVR2A, ADAM19, ADAM23, ADAMTS19, ADAMTS7, ADAMTS8, ADAP1, ADARB1, ADARB2, ADCY4, ADD2, ADGRB2, ADGRG1, ADGRG5, ADH7, ADM, ADRA1A, AEBP1, AFAP1, AFAP1L1, AFF2, AFF3, AGAP1, AGBL5, AGK, AGO2, AGPAT3, AGRN, AHI1, AHRR, AICDA, AIF1L, AIFM3, AIM2, AK2, AK5, AKAP11, AKAP13, AKAP5, AKAP7, AKT3, AKTIP, ALDOB, ALG10, ALG2, ALKBH3, ALOX12B, ALOX15, ALPK1, ALX3, AMBP, AMD1, AMER2, AMIGO1, AMN, AMOT, AMZ1, ANAPC16, ANAPC4, ANK2, ANKRD1, ANKRD28, ANKRD29, ANKRD30BL, ANKRD46, ANKRD52, ANKRD55, ANKS1A, AP1G1, AP3M2, APBB1, APCDD1, APOBR, AQP5, ARAP3, ARFGAP2, ARFGEF3, ARHGAP10, ARHGAP15, ARHGAP18, ARHGAP23, ARHGAP29, ARHGAP40, ARHGEF10L, ARHGEF12, ARHGEF17, ARHGEF18, ARHGEF7, ARID3C, ARID4A, ARL4C, ARL5A, ARL6IP4, ARMH1, ARNT, ARPP21, ARSB, ASAP1, ASAP3, ASB13, ASB2, ASB7, ASCC1, ASCC2, ASTN2, ASXL3, ATAD2B, ATE1, ATF3, ATF7IP2, ATG101, ATP1B2, ATP5MC1, ATP5MC3, ATP6V1C2, ATP6V1E2, ATP8B1, ATP9A, ATXN1, AUTS2, AVP, B3GALNT1, B3GNT5, B4GALT1, BAALC, BABAM1, BACH2, BAMBI, BANF2, BARHL2, BBOX1, BBX, BCAR1, BCAS2, BCAS4, BCAT1, BCL10, BCL11B, BCL2, BCL2L1, BCL2L11, BCL2L14, BCL3, BCL6, BCL7A, BCL9L, BCOR, BCR, BDNF, BEND7, BHLHA15, BHLHA9, BHLHE41, BICD1, BIRC3, BLK, BLTP3A, BMAL1, BMERB1, BMF, BMI1, BMP10, BMPER, BMPR1A, BRI3BP, BTAF1, BTBD19, BTF3, BTN3A2, BTNL2, BTNL9, BTRC, C11orf96, C12orf57, C14orf39, C17orf58, C1QTNF4, C1orf21, C2, C22orf39, C2CD4A, C2CD4B, C2CD4C, C2orf42, C2orf76, C6orf141, C9orf152, C9orf57, CA12, CA8, CACNA1C, CACNA2D1, CACNB4, CADM1, CALCOCO1, CALCOCO2, CALD1, CAMK1D, CAMK2N1, CAMK2N2, CAMSAP2, CAMTA1, CAND1, CAP2, CARHSP1, CARM1, CARTPT, CASP7, CASQ2, CASZ1, CAVIN1, CBARP, CBFA2T3, CBR3, CBS, CBX2, CBX4, CBX8, CCDC106, CCDC126, CCDC177, CCDC200, CCDC50, CCDC80, CCDC88C, CCDC9, CCL21, CCM2L, CCNA1, CCNI, CCNO, CCNY, CD180, CD2BP2, CD36, CD70, CD79A, CD8A, CD9, CDC27, CDC37L1, CDC42BPA, CDC42EP1, CDC50B, CDCA7, CDH1, CDH18, CDH22, CDH23, CDK17, CDK18, CDK5R2, CDKL1, CDKN1C, CDKN2A, CDO1, CDR2L, CDS1, CDYL2, CEACAM3, CEACAM6, CEBPA, CECR2, CELSR1, CENPC, CENPP, CEP170B, CEP19, CGB7, CH25H, CHD7, CHL1, CHMP6, CHRD, CHRM1, CHRM4, CHST15, CHSY1, CIITA, CITED1, CIZ1, CLCN4, CLDN10, CLDN23, CLEC12A, CLEC17A, CLEC2L, CLIC3, CLIC5, CLIP2, CLN6, CMIP, CMTM4, CMTM7, CMTR2, CNOT1, CNOT11, CNPY1, CNPY3, COL13A1, COL1A1, COL24A1, COL2A1, COL9A3, COMP, COPS4, COQ8A, CORO1A, CORO2B, COX16, COX20, COX6A1, COX6B2, CPD, CPED1, CPLX4, CPN2, CPOX, CPXM1, CRACDL, CRADD, CRAMP1, CREB3, CREBL2, CRHR1, CRIM1, CRIP2, CROCC, CRPPA, CRTAM, CRTC1, CRYAA, CRYBB1, CRYM, CSE1L, CSGALNACT1, CSNK1G1, CSPG4, CST6, CST7, CTSB, CTSZ, CUX1, CWC22, CWH43, CXCR4, CXCR5, CXXC5, CYP24A1, CYP26B1, CYP27B1, CYP27C1, CYP2S1, CYP3A43, CYP51A1, CYRIA, CYTH4, CYTIP, DAAM1, DAD1, DAG1, DAGLB, DAPK2, DBX1, DCAF11, DCC, DCSTAMP, DDIT4, DDX31, DDX47, DEGS1, DEK, DENND4A, DENND5A, DEPDC1B, DEUP1, DGCR6, DGKZ, DHRS2, DHX35, DIPK1A, DKKL1, DLAT, DLG1, DLG2, DLGAP3, DLL3, DLL4, DLX4, DMAC1, DMAP1, DMWD, DNAAF2, DNAJC12, DNAJC22, DNAJC5B, DOLPP1, DPF1, DPPA5, DRC10, DUOX2, DUSP10, DUSP22, DUSP4, DUSP5, DUSP6, DUSP8, DYDC1, DYM, DYSF, E2F3, E2F4, E2F6, EBF1, EBLN2, ECEL1, ECHDC3, ECT2L, EDN2, EEF1A1, EFHB, EFNA1, EFNA3, EFNB2, EGFL6, EGFLAM, EGR1, EGR2, EGR3, EHD1, EIF1AD, ELK3, EMB, EMID1, EMILIN1, EMILIN2, EML6, EN2, ENAH, ENOSF1, ENTPD1, EOMES, EPAS1, EPB41L1, EPB41L4A, EPB41L4B, EPC1, EPCAM, EPG5, EPHA3, EPHB1, EPHB2, EPHB3, EPHB4, EPS15, EPS15L1, ERC2, ERCC6L2, ERI1, ERRFI1, ERVMER34-1, ESM1, ESR1, ESYT2, ETFBKMT, ETNPPL, ETS1, EVPLL, EXOC3L4, FAF1, FAH, FAM107B, FAM110D, FAM124A, FAM131B, FAM133B, FAM13A, FAM177B, FAM180A, FAM184A, FAM20A, FAM216B, FAM222A, FAM32A, FAM3C, FAM53A, FANK1, FASLG, FBLIM1, FBXL13, FBXL16, FBXL5, FBXO27, FBXO3, FBXO42, FBXO46, FBXW8, FCER2, FCN1, FER, FERMT2, FEV, FGD3, FGF1, FGF14, FGF18, FGF5, FGF8, FGF9, FGFR1, FGFR3, FGGY, FHDC1, FIGLA, FILIP1L, FLI1, FLNB, FLNC, FLT1, FLVCR2, FLYWCH1, FMOD, FNBP1, FNBP1L, FNDC3B, FNDC5, FOCAD, FOS, FOSL2, FOXA3, FOXB2, FOXC1, FOXE1, FOXF2, FOXI3, FOXJ2, FOXK2, FOXL2, FOXN3, FOXO3, FRAS1, FRAT1, FREM3, FRG1, FRMD4A, FRMD4B, FRMD5, FRMPD1, FRZB, FST, FSTL1, FUCA1, FUT1, FUT2, FUT8, FZD8, GABARAPL1, GABBR2, GABPB2, GABRR2, GAD1, GADD45B, GADL1, GALC, GALNT2, GALNT6, GAPVD1, GAREM2, GARIN1B, GAS7, GATA2, GATA3, GATA5, GATD3, GBGT1, GBX1, GCNT1, GCNT2, GCNT3, GDF6, GDPD5, GFOD1, GFPT2, GFRA2, GGTA1, GHITM, GIMAP8, GJA1, GJC1, GLB1L3, GLI2, GLI3, GLI4, GLIS2, GLIS3, GLT1D1, GMEB1, GMPPA, GNAI2, GNAL, GNAQ, GNG7, GOLGA5, GOLT1A, GPCPD1, GPD2, GPR132, GPR137B, GPR149, GPR151, GPR176, GPR26, GPR37, GPR45, GPR68, GPRIN3, GRAMD2A, GRAMD4, GRAP2, GREM1, GRHL2, GRHL3, GRHPR, GRID1, GRIN2B, GRIN2C, GRM8, GRN, GRPR, GRWD1, GSDMD, GSE1, GSK3B, GTF3C6, GTSF1L, GUK1, GULP1, GXYLT2, H1-2, H2BC13, H2BC5, H3-5, H4C11, HAND1, HAP1, HAPLN2, HAUS8, HAVCR1, HBM, HCAR2, HCRTR1, HECTD1, HELZ2, HERPUD1, HERPUD2, HES3, HES4, HES5, HEXB, HEY2, HFM1, HGSNAT, HHAT, HHEX, HHIPL2, HID1, HIKESHI, HIVEP3, HJV, HLA-DPA1, HLA-DQA1, HLA-E, HLF, HLX, HMCN1, HMG20A, HMGA2, HMGCS2, HNF1B, HNF4G, HNRNPD, HNRNPL, HNRNPLL, HOMER3, HOXA13, HOXA7, HOXB13, HOXB8, HOXB9, HOXC4, HOXC8, HOXD3, HPGD, HRK, HS3ST5, HSBP1L1, HSD17B3, HSD17B6, HSDL2, HSPA9, HTR1D, HTR1F, HTR2A, HYLS1, ICA1, ID1, IDS, IER3, IER5, IFFO2, IFNAR1, IFNAR2, IFNK, IGF1R, IGF2BP1, IGF2R, IGFBP2, IGFBP7, IGFL1, IGFLR1, IGSF3, IKBKB, IL11, IL12RB2, IL17C, IL17RA, IL17REL, IL20RA, IL21R, IL22RA2, IL33, IL5, IL6R, INHBA, INPP4A, INSIG1, INSM2, INSR, IPCEF1, IQGAP2, IQUB, ISL2, ISM1, ISX, ISY1-RAB43, ITCH, ITGA5, ITGA9, ITGAE, ITGAL, ITGAX, ITGB3, ITGB4, ITIH5, ITLN2, ITPKA, ITPR1, JADE3, JAK1, JAKMIP1, JARID2, JAZF1, KANK1, KAZN, KCNA2, KCNA3, KCNAB1, KCNC4, KCNH3, KCNIP3, KCNJ4, KCNK13, KCNN2, KCNS3, KCNT2, KCTD12, KCTD20, KDM4B, KDM4C, KDM8, KIAA1549, KIAA1614, KIAA2013, KIF13B, KIF26B, KIF2A, KIF2C, KIF6, KIRREL1, KLC1, KLF14, KLF15, KLF2, KLF3, KLF7, KLF9, KLHDC4, KLHL14, KLHL18, KLHL35, KLHL6, KLRG1, KPNA2, KPNB1, KRT8, KSR1, L3MBTL4, LAMA5, LAMC1, LAMP3, LAPTM4B, LARGE2, LAX1, LAYN, LBX2, LCOR, LDHD, LEFTY1, LEO1, LFNG, LGALS8, LGI3, LGI4, LGR6, LHFPL2, LHFPL4, LHX2, LHX6, LIAT1, LIMA1, LIME1, LIMS1, LIMS2, LINGO1, LITAF, LIX1, LKAAEAR1, LMAN1, LMBR1L, LMNA, LMNB1, LMNTD2, LMO2, LMTK2, LMTK3, LMX1B, LPP, LPXN, LRBA, LRFN2, LRP10, LRP2, LRP4, LRRC17, LRRC20, LRRC31, LRRC32, LRRC37A3, LRRN1, LTBP1, LTBP4, LTK, LURAP1L, LVRN, LY9, LYL1, LYPD4, LYRM1, LZTS2, MAD1L1, MAD2L2, MAFA, MAGEB2, MAGEF1, MAK, MALT1, MAMDC2, MAML3, MAN1C1, MAP1B, MAP1LC3B2, MAP3K14, MAP4K4, MAP6, MAP7, MAPK8, MAPKAP1, MAPKAPK2, MARCKS, MARVELD3, MAST4, MATN2, MAX, MBP, MCHR2, MCUR1, MDFI, MDM4, MEAK7, MECOM, MED12L, MED13L, MED30, MED4, MEF2C, MEF2D, MEGF11, MEGF8, METAP2, METTL9, MFAP5, MFF, MFRP, MFSD1, MGARP, MGAT5B, MGST2, MICAL3, MIDEAS, MIER3, MIGA1, MINAR1, MKLN1, MLF1, MLXIPL, MMADHC, MMRN2, MNAT1, MNX1, MOB1A, MOB3A, MOCS3, MOXD1, MPEG1, MPHOSPH6, MPLKIP, MPP2, MPP3, MPPED2, MPV17L2, MRE11, MRM1, MRNIP, MROH5, MRPL1, MRPL11, MRPL36, MRPL52, MRPS9, MS4A15, MSH2, MSI2, MSX1, MTCL1, MTDH, MTHFD1L, MTIF3, MTOR, MTSS1, MUC12, MUCL3, MXI1, MYH9, MYL12A, MYLIP, MYLK3, MYO10, MYO15B, MYO1D, MYO1F, MYO5A, MYO7B, MYO9B, MYOCD, MYOF, MYOM1, MYRIP, MYT1, NAA11, NAA40, NACA2, NAF1, NAMPT, NAP1L1, NAPA, NAT10, NAV2, NBAS, NBPF1, NBPF10, NBPF14, NCAM1, NCAPH, NCKAP1, NCOA7, NCS1, NDFIP1, NDST3, NDUFA11, NDUFS5, NDUFV2, NECTIN2, NECTIN3, NEDD4L, NEDD9, NEIL1, NEK1, NEK2, NEK5, NEO1, NES, NFATC2, NFE2L1, NFIA, NFIB, NFIX, NFKBIZ, NGFR, NHERF2, NHSL3, NIBAN3, NID1, NID2, NIPAL1, NIPAL2, NKAIN1, NKAIN2, NKAP, NKPD1, NKX2-2, NKX2-3, NKX2-6, NKX6-1, NLRP6, NMU, NMUR1, NOAZFP, NODAL, NOG, NOL11, NOP53, NOTO, NOTUM, NPAS1, NPBWR1, NPDC1, NPR1, NR2E1, NR2F2, NR4A2, NR5A1, NR5A2, NRDC, NRDE2, NRIP3, NRN1, NRP2, NRXN2, NSFL1C, NSMAF, NSUN7, NT5C2, NTN1, NTN4, NTNG1, NTNG2, NTRK3, NUAK2, NUCB2, NUDT19, NUP160, NXN, OAT, OLIG1, OLIG2, OR11H12, OR13J1, OR2T1, OR4C46, OR9K2, OSBPL1A, OSBPL6, OSR1, OSTM1, OSTN, OTP, OTUD7B, OTX1, OVOL1, P2RY10, P3H2, P3H3, P4HB, PAIP2B, PALLD, PALM2AKAP2, PANK1, PAPLN, PAPPA, PAPSS2, PAQR5, PARL, PARM1, PARN, PARP16, PATL1, PAX2, PAX6, PAX7, PBRM1, PCDH1, PCED1B, PCSK5, PDE11A, PDE3B, PDE4A, PDE4D, PDE4DIP, PDE8B, PDE9A, PDGFB, PDGFRA, PDLIM3, PDXK, PDZD2, PDZRN4, PECR, PELI2, PERP, PEX5L, PFDN1, PGBD4, PGCKA1, PGP, PHACTR2, PHC3, PHLDA2, PHLDB2, PHOX2A, PIANP, PIAS2, PID1, PIERCE2, PIEZO2, PIK3C3, PIK3CA, PIK3CB, PIK3CD, PIK3CG, PIP4K2A, PIP4P1, PITPNM3, PKNOX2, PKP2, PLAG1, PLAT, PLB1, PLCD1, PLCE1, PLCL1, PLEKHA7, PLEKHG1, PLEKHG3, PLEKHG7, PLEKHM2, PLK1, PLXNA2, PLXND1, PMF1-BGLAP, PNLIPRP3, PNMA1, POLR2A, POMC, POMGNT1, POP5, POPDC3, POTEA, POU2AF2, POU2F3, POU3F1, POU3F3, POU5F1B, PPCDC, PPFIA2, PPFIA3, PPIAL4F, PPM1E, PPM1H, PPP1R14C, PPP1R15B, PPP4R4, PPP6R3, PRAG1, PRDM1, PRDM12, PRDM13, PRDM14, PRDM5, PRDM6, PRDM8, PREP, PRF1, PRKAR1A, PRKAR2B, PRKCA, PRKCH, PRKD3, PRKDC, PRKG2, PRMT6, PROM1, PROSER2, PROX1, PRPSAP2, PRR14, PRR15, PRR16, PRRT4, PSAP, PSD, PSD2, PSD3, PSMA6, PSMD14, PTAFR, PTEN, PTGS1, PTH1R, PTHLH, PTK2, PTMS, PTP4A2, PTPA, PTPN13, PTPN21, PTPN3, PTPN5, PTPRU, PTX3, PUM3, PWP1, PXDC1, PXMP4, PYGB, QPRT, QRFPR, RAB12, RAB30, RAB3IL1, RAB5IF, RAB7A, RABAC1, RAC2, RAET1G, RAG2, RALB, RALGPS1, RAP1GAP2, RAPH1, RASA2, RASD1, RASD2, RASGRF2, RB1, RBBP5, RBBP7, RBFOX2, RBFOX3, RBL1, RBL2, RBM20, RBM38, RBM47, RBP7, RBSN, RCBTB1, RCC1, REEP1, REPS2, RERE, RETREG3, RFX2, RFX4, RFX8, RGCC, RGMA, RGMB, RGS1, RGS17, RGS2, RGS7, RHBDF1, RHBDL3, RHEBL1, RHEX, RHOB, RHOBTB1, RIMKLA, RIMS1, RIMS2, RIN3, RINT1, RIPK4, RND3, RNF121, RNF130, RNF149, RNF152, RNF182, RNF216, RNGTT, ROCK1, RORA, RPL32, RPL37A, RPP25, RPRML, RPS14, RPS29, RPS3A, RPS6KA5, RPS6KC1, RPTOR, RRAGD, RREB1, RRM2B, RRP15, RSPO3, RTF2, RUBCNL, RUFY1, RUMY4, RUNDC3A, RUNX1, RUNX2, RXFP4, RXRA, RXRG, RYK, SAA2-SAA4, SACK1D, SAMD11, SASH1, SATB1, SAV1, SBF2, SBNO1, SBNO2, SBSPON, SCAI, SCAND3, SCAPER, SCARB1, SCARF2, SCHIP1, SCMH1, SCML4, SDC3, SDK1, SDSL, SECTM1, SEL1L, SELENOV, SELPLG, SEMA3C, SEMA3F, SEMA4D, SEMA5B, SEMA6C, SEPHS2, SERPINB6, SERPINE2, SERTAD1, SESN3, SETD7, SF3A3, SFMBT1, SFRP2, SGK1, SGK3, SGMS1, SH2B3, SH3BGRL2, SH3BP5, SH3BP5L, SH3GL2, SH3RF1, SHISA3, SHISA7, SHISAL1, SHQ1, SHROOM3, SIAH1, SIGLEC5, SIGLEC8, SIK1, SIRPB1, SIRPB2, SIRT4, SKA2, SLC12A8, SLC15A1, SLC15A4, SLC17A7, SLC17A9, SLC1A1, SLC22A16, SLC23A2, SLC25A20, SLC25A24, SLC25A26, SLC25A29, SLC25A31, SLC25A4, SLC2A7, SLC2A8, SLC30A3, SLC30A4, SLC30A7, SLC35B4, SLC35F5, SLC35G2, SLC38A1, SLC6A20, SLC9A2, SLC9A3, SLC9A7, SLCO3A1, SLIT1, SLIT3, SMAD3, SMAD6, SMAGP, SMC3, SMG6, SMG9, SMIM14, SMIM3, SMNDC1, SMOX, SMTNL2, SMUG1, SNAI2, SNAP91, SNTB2, SNX16, SNX18, SNX30, SNX31, SNX9, SOBP, SOCS2, SOD2, SOWAHD, SOX18, SOX2, SOX4, SOX6, SOX7, SOX9, SP9, SPEG, SPEN, SPHK1, SPIN4, SPINK2, SPIRE1, SPIRE2, SPMIP10, SPMIP3, SPMIP6, SPNS3, SPOCK2, SPOCK3, SPON2, SPRY1, SPRY3, SPSB1, SPTBN1, SPTBN2, SPTBN4, SPTSSB, SPTY2D1, SQOR, SRCIN1, SRGN, SRSF10, SRSF12, SSB, SSH1, ST14, ST3GAL1, ST3GAL2, ST6GALNAC2, ST6GALNAC3, STAP2, STAR, STARD13, STARD9, STAT4, STAT5A, STEAP1B, STEAP2, STK17A, STK17B, STK24, STK25, STMN1, STMN2, STOM, STON2, STOX2, STUM, STX12, STXBP1, STXBP5L, SULF2, SV2B, SV2C, SYNE3, SYNJ1, SYNJ2, SYTL2, TAFA2, TAGAP, TAL1, TAMALIN, TANC1, TARS3, TASP1, TATDN1, TBC1D1, TBC1D14, TBC1D16, TBC1D5, TBCA, TBCEL, TBL1XR1, TBX1, TBXT, TCF15, TCF24, TCF4, TCF7L1, TCF7L2, TDRKH, TEAD1, TEAD2, TEAD4, TEDC1, TENM3, TENT5B, TET1, TET2, TEX14, TEX26, TFRC, TGFA, TGFB2, TGFBR1, TGFBR3L, TGM3, TGM7, THBS1, THOC3, THSD7A, TIMCC, TK2, TLE3, TLNRD1, TLR1, TLR10, TLR3, TLR5, TLX1, TLX2, TM4SF4, TMC1, TMC5, TMCC2, TMCC3, TMED1, TMED10, TMEFF2, TMEM107, TMEM115, TMEM130, TMEM131, TMEM150C, TMEM158, TMEM163, TMEM17, TMEM178A, TMEM178B, TMEM18, TMEM181, TMEM184B, TMEM200B, TMEM209, TMEM229B, TMEM235, TMEM242, TMEM255B, TMEM33, TMEM42, TMEM52B, TMEM59L, TMEM98, TMSB4X, TMUB2, TNFRSF10A, TNFRSF8, TNFSF10, TNFSF11, TNFSF9, TNIP2, TNP1, TNRC18, TP63, TP73, TPM1, TPM4, TPPP3, TPTE, TRABD2A, TRAK1, TRIAP1, TRIB1, TRIB2, TRIM26, TRIM36, TRIM54, TRIM8, TRMT1, TRPM4, TRPM6, TRPV4, TSPAN16, TSPAN18, TSPAN6, TSPAN9, TTC21A, TTC28, TTC39C, TTC5, TTYH2, TUB, TUBB, TUBB2B, TVP23A, TXK, TXN2, TXNRD3, TYRO3, UACA, UBAC1, UBASH3A, UBC, UBE2E1, UBE2G1, UBE2J1, UBE2L3, UBXN10, UCHL1, UCP1, UFC1, UIMC1, ULBP1, UNC45B, UPF2, UPP1, UQCC1, UQCR10, USP35, USP53, UST, VAV1, VAV2, VCAN, VDAC2, VDR, VGF, VIT, VMO1, VNN2, VOPP1, VPS13B, VPS13D, VPS25, VSIG10, VSX2, VWA5B2, VWC2, WBP1, WDR27, WDR33, WDR48, WDR49, WDR74, WDR81, WEE1, WFS1, WLS, WNK1, WNT10B, WNT11, WNT16, WNT2B, WNT3, WNT6, WWC1, WWOX, WWTR1, XBP1, XIRP1, XYLT2, YAP1, YARS1, YJU2B, YTHDF2, ZBP1, ZBTB20, ZBTB46, ZBTB8A, ZC3H12C, ZC3H15, ZC3H7A, ZC3HAV1, ZCRB1, ZDBF2, ZDHHC14, ZFHX4, ZFP36L1, ZFP64, ZFTA, ZFYVE27, ZHX2, ZIC2, ZIC3, ZIC5, ZMAT3, ZMIZ1, ZMYND8, ZNF142, ZNF217, ZNF219, ZNF280D, ZNF3, ZNF365, ZNF366, ZNF397, ZNF407, ZNF420, ZNF48, ZNF536, ZNF564, ZNF575, ZNF585A, ZNF589, ZNF608, ZNF618, ZNF629, ZNF638, ZNF704, ZNF710, ZNF750, ZNF77, ZNF860, ZSWIM1, ZSWIM6, ZXDA, ZZEF1
Column: oncotarget-07-81715-s002.xlsx-Sheet1-Unnamed_2
Caption: in abl cell with a median of 4,672 per cell line (Table 1 and **Supplementary Table S1**)

Paper: PMC5348424 (part 1 of 3)
